Paper: PMC12811167
Gene lists read by software from the paper's tables and supplementary files (Rummagene). Names were converted to human gene symbols, whatever the organism studied; row order is not kept.

Column: 11033_2026_11440_MOESM1_ESM.docx-1-Protein_B
Genes (10): IL1B, IL6, IL6R, JAK2, MMP3, MMP9, NOS2, TIMP1, TNF, TNFRSF1A

Column: 11033_2026_11440_MOESM1_ESM.docx-1-Protein_B_1
Genes (9): IL6, IL6R, JAK1, JAK2, MMP3, MMP9, PTGS2, TIMP1, TNF
